Paper: PMC10966091
Source: Rummagene, which extracts columns of genes from supplementary tables. Genes are given as human symbols even where the study used another organism, and not in the table's order.

Column: main.nxml-Table_3-Gene_name
Genes (7): CYP1A2 FABP6 GCG GYS2 LAMB3 ST3GAL4 SUSD2

Column: mmc1.xlsx-Table_S2-Unnamed_6
Genes (66): ALDH8A1 AOC1 C19orf44 C7orf57 CA2 CAMK1G CCK CD82 CDH18 CHODL CHRM5 CLEC3B CYP1A2 CYYR1 DIO1 DNAH5 FABP6 FAS FHIP1A FOXD1 GAL3ST2 GCG GDPD5 GIMD1 GYS2 HOXC8 HOXC9 KCNG3 KIRREL3 KY LAMB3 LEPR MT-ATP8 MT-ND3 MT-ND4L NFKBIZ NGEF NMU NOXA1 ONECUT1 P2RY1 PADI3 PDZK1IP1 PLS1 PRDM16 PRKG2 RHPN1 RIDA SATB2 SLC10A2 SLC25A48 SLC26A3 SLC5A11 SLC5A12 SPATA4 ST3GAL4 SUSD2 TFRC TMC7 TMEM158 TMEM252 TMIGD1 TMPRSS15 TNN VSIG10 WDR76

Column: mmc1.xlsx-Table_S8-Table_S8_Spearman_correlation_analysis_of_DEGs_and_DAMs
Genes (30): CAMK1G CCK CHODL CHRM5 CYP1A2 DNAH5 FABP6 FOXD1 GAL3ST2 GCG GYS2 HOXC8 KIRREL3 LAMB3 NGEF ONECUT1 PRDM16 PRKG2 SATB2 SLC10A2 SLC25A48 SLC26A3 SLC5A11 SLC5A12 ST3GAL4 SUSD2 TMEM252 TMIGD1 TMPRSS15 TNN
